Paper: PMC10660516
Gene lists read by software from the paper's tables and supplementary files (Rummagene). Names were converted to human gene symbols, whatever the organism studied; row order is not kept.

Column: antibodies-12-00071.nxml--Target
Caption: ADCs have been approved by the FDA and the regulatory agencies of other countries (**Table 1**)  ADCs approved by global regulatory agenciesCD33CD30HER2CD22CD79bNectin-4TROP2BCMAEGFRCD19Tissue factorFRa
Genes (8): EGFR, CD19, CD22, TNFRSF17, TNFRSF8, CD33, TACSTD2, ERBB2
